Paper: PMC10133575
Source: Rummagene, which extracts columns of genes from supplementary tables. Genes are given as human symbols even where the study used another organism, and not in the table's order.

Column: fcell-11-1182123.nxml--Description
Caption: correlation between KLF2 expression level and dendritic cell immune marker genes, respectively (Figure 5C; **Table 2**)  Correlation analysis between KLF2 and immune cell marker gene in TIMER databaseB cellMS4A1CD8 + T CellCD8BIL2RATfhCXCR5ICOSTh1CCR1CCR5Th2CCR8HAVCR1Th17IL23RCCR6TregNT5EIL7RT cell exhaustionCTLA4LAG3M1 MacrophageIRF5PTGS2M2 MacrophageMRC1CD209TAMCD86CD68MonocyteCD33ITGAXNatural killer cellKIR3DL1CD7NeutrophilCD55ITGAMDendritic cellTHBDNRP1
Genes (30): KIR3DL1 ICOS ITGAX CD55 NT5E IRF5 CCR1 CCR5 IL2RA STIM1 CXCR5 LAG3 CD8B THBD CD86 CD33 IL7R HAVCR1 CTLA4 CCR6 CD209 CCR8 MS4A1 CD7 PTGS2 ITGAM MRC1 NRP1 IL23R CD68
